Gene lists read by software from the paper's tables and supplementary files (Rummagene). Names were converted to human gene symbols, whatever the organism studied; row order is not kept.

Genes (568): YWHAB, SGMS1, DCC, ERP29, ATF4, PDX1, PPARD, RHOT2, ATP2A1, GHITM, NCK2, OPA1, S100A8, USP47, CASP1, BIRC6, TGFB2, SIVA1, URI1, MYBBP1A, TNF, PAK2, E2F2, TLR3, MSX1, FGA, TP53, IFI27, E2F1, ERCC6, MAZ, UACA, HINT1, ELL3, PAWR, MCL1, GSDME, UNC5B, HSPA1A, BCL2L2, IFI27L1, NOS3, RTL10, BRCA1, PLSCR3, TNFRSF1A, PTPN1, USP28, RTKN2, SCN2A, NUPR1, MOAP1, DDX47, TFDP1, SFRP1, ERN2, TRADD, PTGIS, TERT, PHLDA3, G0S2, CTTN, SNW1, CLU, BCL2A1, BMPR1B, EPHA2, IFNG, BDNF, AGTR2, HMGB2, BID, CD27, S100A9, YWHAE, PRKCD, SERPINE1, MAGEA3, FBH1, FZD9, CASP10, CUL4A, PELI3, AVP, BCLAF1, TM2D1, AGT, TLR4, IL7, BCL2L12, PLAUR, SLC35F6, NLE1, LGALS3, ATM, CASP3, ABL1, TRIAP1, KDM1A, GPER1, YWHAH, TRIB3, PPP2R1B, THBS1, PPP1R13B, DAB2IP, CASP2, CAAP1, DEPTOR, SHISA5, NACC2, XBP1, DDIT3, TMEM102, MAPK8IP1, NOC2L, MELK, BECN1, BMF, DAP3, RNF34, CREB3L1, TIMM50, FBXW7, PCGF2, BAG5, LTBR, GSK3A, CASP4, RFFL, RET, BIK, TRAF2, GATA1, PRDX2, UBE2K, PLEKHF1, NDUFA13, GPX1, KRT18, CASP8, DDX3X, UBQLN1, TGFB1, AIFM1, IL20RA, ERBB3, APAF1, HIPK2, AKT1, QARS1, FAM162A, JMY, HIP1, TICAM1, BCL2, GATA4, NGF, YAP1, PIH1D1, TICAM2, CD28, ARRB2, BTK, ZDHHC3, PDCD10, LGALS12, CUL5, CSNK2A2, STYXL1, GDNF, TNFSF12, ATP5IF1, HSPA1B, SIRT1, SELENOS, SLC25A5, CX3CL1, CYP1B1, SERINC3, BLOC1S2, UBE4B, NFE2L2, CHCHD10, DEDD, FGFR3, SCG2, TRIM32, FEM1B, ING2, FHIT, CIDEB, KRT8, RPS27L, NDUFS3, CSF2, PINK1, CFLAR, P2RX4, SORT1, TNFAIP3, MKNK2, MAPK7, VDAC2, BAK1, FXN, FIS1, NBN, ING5, DIABLO, STK11, CDKN2D, DYRK2, PTPRC, FGB, SSTR3, TNFRSF10B, ZC3HC1, ACAA2, PARP1, ATP2A3, WNT4, GCLM, TMC8, FAS, NHERF1, SHH, ACVR1, CX3CR1, COA8, BNIP3L, AATF, BAG6, PTH, ERO1A, SST, GRINA, PRKCA, PDCD5, HTT, SH3RF1, COL2A1, WDR35, SRC, TAF9B, TMBIM1, TYROBP, NGFR, ITPR1, TRAF1, CRIP1, MSH2, CUL3, TAF9, TMBIM6, DAPL1, FSTL1, HIF1A, SNAI1, NCK1, FGFR1, IL1A, IFNB1, GZMB, SRPX, PML, HIC1, TP63, DAXX, CASP12, MFF, LRRK2, PERP, BAX, ARL6IP5, LCK, MIF, PEA15, IVNS1ABP, TNFRSF1B, DEDD2, TP53BP2, STRADB, TOPORS, MAP3K5, DPF2, DNAJC10, NOG, EYA2, CHEK2, SFRP2, HNRNPK, YWHAG, MAEL, YBX3, PDK2, CASP9, CTSC, FGG, GNAI3, MAPK8IP2, CASP8AP2, FASLG, RPS7, BCL3, CRADD, ZNF622, INS, DAPK1, PRKRA, DDIT4, BCL2L10, ZNF205, CEBPB, PRKDC, GABARAP, SELENOK, PHIP, HYAL2, NOL3, SKIL, MNT, PDPK1, PRELID1, RBCK1, FAIM, CASP5, RIPK3, CD14, BMP5, CD38, MARCHF7, LY96, IL33, IFI27L2, BBC3, SIAH2, BRSK2, TRAF7, SOD2, MADD, TPT1, PDIA3, TNFRSF25, CRH, BDKRB2, P2RX7, PPP1R15A, ZNF385B, EYA3, DNM1L, EYA1, BMP4, SGPP1, ZMYND11, BCL2L11, ATF3, STX4, PPM1F, POU4F2, HERPUD1, YWHAQ, TNFSF10, SCRT2, ITM2C, RB1, PRODH, CCK, TMEM117, NONO, POU4F1, FAIM2, RAF1, RIPK1, GFRAL, NKX3-1, FIGNL1, RRP8, YWHAZ, NMT1, DAPK2, NOX1, PYCARD, RB1CC1, MSH6, RNF183, HYOU1, APPL1, GSTP1, FAF1, GSKIP, CTH, NANOS3, CIB1, SEPTIN4, BRCA2, IKBKE, PPIA, PLAGL2, UMOD, VNN1, RPS3, ITGAM, INCA1, PTTG1IP, MUL1, TNFRSF10C, TNFRSF12A, CAV1, EIF2AK3, SFN, TCF7L2, JUN, NFATC4, STK24, CD44, HSPB1, PPIF, FGF10, PDCD6, CD5, RPL26, STK25, TMEM14A, IFI6, P4HB, PTEN, HRAS, RNF186, SIAH1, TRIM39, EPO, STK4, ARHGEF2, DNAJA1, CCAR2, RPS6KB1, ICAM1, CREB3, BOK, PPP1CA, HRK, MAP2K5, IL19, EYA4, CD74, IFI16, FADD, ZSWIM2, TNFRSF10A, MLLT11, MMP9, ITGA6, ANXA6, FASTK, SGPL1, DAPK3, INHBB, TFDP2, PIDD1, ADORA1, RPL11, SP100, RACK1, PTPMT1, MUC1, CUL2, PSEN1, IL2, SMAD3, AR, PIAS4, PDK1, ACKR3, HIP1R, CTNNA1, HDAC1, RHOT1, AEN, CD24, ACVR1B, NR4A2, ENO1, MLH1, PSMD10, SFPQ, ITGAV, TMEM109, CXCL12, BCL2L14, SYVN1, PTPN2, TXNDC12, PSME3, NME5, FYN, HTRA2, CYLD, FNIP2, ERN1, HGF, IGF1, DDIAS, PARP2, MPV17L, PPP3CC, IL4, HMOX1, EDA2R, DELE1, CD70, MAPK9, POLB, ZNF385A, IL12A, PPP3R1, PIK3R1, CHAC1, PARK7, TP73, TIMP3, KITLG, BCL2L1, ITPRIP, UBB, DIDO1, JAK2, IL6R, ASAH2, HIPK1, GNAI2, PF4, RNF41, DBH, SNAI2, TFPT, SENP1, SOD1, IL1B, BCL10, BNIP3, TPD52L1, RELA, MAPK8, WWOX, GSK3B, CUL1, DAP, TRAP1, BAD, CD3E, PMAIP1, BAG3, INHBA, CDIP1, TGFBR1, PRKN, CSNK2A1, EP300, MDM2, GGCT, STK3, PAK5, ARMC10, TMEM161A, BCAP31, DDX5, CDKN1A
Column: 13023_2025_3816_MOESM1_ESM.xlsx-Sheet1-Unnamed_1

Genes (51): IL18, CASP1, NLRP7, CHMP6, IRF1, TP63, CHMP4A, GSDME, CASP9, NLRP3, AIM2, PYCARD, TP53, IL6, HMGB1, GSDMD, BAX, NOD2, CHMP4C, GSDMB, BAK1, NOD1, PLCG1, ELANE, CYCS, CASP6, GPX4, PJVK, CHMP4B, NLRP2, CASP8, CHMP2A, CASP4, NLRP6, SCAF11, TNF, CHMP2B, NLRP1, GSDMC, CASP3, CHMP3, GZMB, CASP5, IL1A, GSDMA, NLRC4, TIRAP, IL1B, IRF2, CHMP7, PRKACA
Column: 13023_2025_3816_MOESM1_ESM.xlsx-Sheet1-Unnamed_2

Genes (87): VDAC3, SLC3A2, FDFT1, GPX4, MAP1LC3C, AIFM2, RPL8, SLC39A14, SLC7A11, MAP1LC3B, KEAP1, PRNP, PCBP2, NFS1, ACSL1, AKR1C2, GCLM, PGD, OTUB1, ALOX5, TP53, PEBP1, CRYAB, FTMT, PHKG2, ABCC1, MT1G, CP, AKR1C3, HSBP1, SLC11A2, GSS, PROM2, SAT2, HSPB1, FTH1, BACH1, ACACA, PCBP1, CYBB, NOX1, DPP4, FTL, AKR1C1, ACSL6, NCOA4, ACSL4, VDAC2, ZEB1, GOT1, FANCD2, TF, ACO1, GLS2, SLC40A1, LPCAT3, IREB2, CARS1, SLC1A5, HMOX1, SLC39A8, G6PD, CS, MAP1LC3A, CISD1, NQO1, STEAP3, ALOX15, ACSL3, NFE2L2, ALOX12, HMGCR, EMC2, FADS2, PTGS2, SQLE, ATG5, CHAC1, ACSL5, ACSF2, TFRC, SAT1, ATP5MC3, CBS, GCLC, CD44, ATG7
Column: 13023_2025_3816_MOESM1_ESM.xlsx-Sheet1-Unnamed_3

Genes (365): BNIP3, TRIM38, TLK2, CAPNS1, NLRP6, PRKAB1, NRBP2, LAMTOR4, KEAP1, TRIB3, VPS13C, EXOC1, DNM1L, HSPA8, RETREG1, CISD2, MTM1, ATP6V0A1, CTSA, FOXO3, MTMR4, NUPR1, VPS13D, RAB3GAP1, UFC1, KDM4A, LAMTOR5, IRGM, PRKAA2, RRAGB, GSK3B, RMC1, IL10RA, ULK1, WDFY3, CDK5R1, SCOC, UFL1, EXOC7, DDIT3, GNAI3, MT3, ABL2, DDRGK1, AKT1, GPR137B, RAB8A, FOXK1, LAMTOR3, ADRA1A, PIP4K2C, AMBRA1, ATP6V1B1, PLEKHF1, ATG14, LGALS8, HDAC6, SIRT1, WIPI2, RPTOR, NOD1, KLHL22, TRIM5, RIPK2, GSK3A, DAPK2, RNF41, TRIM22, EXOC4, SPTLC2, RNF5, MAP1LC3C, HTR2B, VPS35, LAMP3, MTDH, RALB, CALCOCO2, GPSM1, ZKSCAN3, NEDD4, SNRNP70, LAMTOR1, ZC3H12A, TAB2, MET, BECN1, RETREG3, TICAM1, PIK3CB, FLCN, HSPB8, ATG7, ATG13, FYCO1, ATP6V1G2, EIF2AK4, WDR6, CAPN1, PHF23, HSPB1, USP10, BMF, IL4, RNF152, MTMR8, FOXK2, MFN2, HIF1A, CAMKK2, SH3BP4, DAP, ATP6V0E1, KAT5, RASIP1, EEF1A1, FBXW7, VPS26A, RHEB, ATP6V1E1, TRIM27, DAPL1, SYNPO2, FOXO1, SQSTM1, LARP1, TRIM21, CHMP4B, FTL, VDAC1, POLDIP2, OSBPL7, KLHL3, TRIM13, ADRB2, ERN1, TBC1D14, MAP3K7, MTCL2, FEZ1, UFM1, LRSAM1, UBQLN1, ATF6, FTH1, ATP6V1C2, RB1CC1, BAG3, DAPK3, LAMP2, TFEB, BCL2L11, ATG2B, ATP6V0E2, ROCK1, KDR, IKBKG, CASP3, MTOR, CTTN, GOLGA2, RAB7A, PRKAG1, TREM2, C9orf72, VPS26B, TBK1, PRKN, DAPK1, PRKAA1, LAMTOR2, CDC37, ATP6V1B2, SPTLC1, LACRT, PLK3, TBC1D25, USP36, LEPR, GPR137, ATP6V0D2, FBXL2, ABL1, ATP6V1H, DEPP1, CDK5, UBQLN2, STUB1, LZTS1, CLEC16A, MTCL1, HGF, PAFAH1B2, SESN2, HERC1, EIF4G2, ATP6V1C1, IL10, EXOC8, TRIM34, MID2, SESN3, FBXO7, EIF4G1, PIK3CA, EP300, ATP6V1E2, TSC1, ATP6V0D1, KAT8, RAB3GAP2, PYCARD, BOK, PIK3R2, UCHL1, ATM, PRKAG2, MFSD8, SUPT5H, ACER2, RRAGA, SNX32, SLC38A9, RUBCN, MAPK8, WDR41, SEC22B, PIM2, ATG101, PINK1, ERCC4, MAP1LC3A, MAPK3, PRKACA, MTMR3, CLN3, UBA5, PIP4K2B, WDR24, DRAM1, TSPO, TRIML2, SNCA, PIK3C2A, RAB39B, LEP, PLK2, SREBF1, SVIP, MCL1, WASHC1, TIGAR, HUWE1, TEX264, NPRL2, SESN1, TMEM39B, BCL2, PIP4K2A, PSAP, STK11, USP30, TPCN1, TRIM14, RUFY4, MAPK15, QSOX1, TRIM65, CASP1, HSP90AA1, GFAP, ATP6V1D, RRAGC, ITPR1, SIRT2, PRKD1, FEZ2, NCOA4, STING1, SMG1, PRKAG3, USP33, EPM2A, TP53INP1, PIK3C3, AUP1, HAX1, BNIP3L, PARK7, ATP13A2, ATG5, GATA4, TMEM150B, PHB2, WDR81, ATP6V1A, TMEM150A, RRAGD, MTCL3, HMGB1, DEPDC5, PJVK, MAP1LC3B, MLST8, DRAM2, TPCN2, ZMPSTE24, DHRSX, DCN, STBD1, TMEM39A, FZD5, MAPT, STAT3, NOD2, IFI16, TRIM6, TRIML1, ORMDL3, UBQLN4, CLU, PRKAB2, GBA1, NPC1, UVRAG, MTMR9, HTT, CHMP4A, WAC, GAPDH, IFNG, LAMP1, ATG2A, EEF1A2, SNX5, TSC2, SNX6, ATP6V0B, CSNK2A2, HMOX1, SREBF2, SH3GLB1, TRIM68, ATP6V0C, TMEM59, KIF25, TOMM7, PTPN22, ATP6V1G1, TRIM8, CPTP, ELAPOR1, BAD, MEFV, ATP6V0A2, HTRA2, USP13, SCFD1, OPTN, TAB3, TP53INP2, SMCR8, TP53, LRRK2, TMEM150C
Column: 13023_2025_3816_MOESM1_ESM.xlsx-Sheet1-Unnamed_4

Genes (94): BIRC2, CHMP4C, VDAC3, HSP90AA1, GLUD1, SPATA2, AIFM1, GLUD2, TLR3, SQSTM1, FADD, DNM1L, TRPM7, CHMP2B, RIPK3, CYLD, FTH1, TRADD, JAK1, JAK3, CYBB, PLA2G4A, JAK2, RIPK1, VDAC1, STAT1, STAT5B, FAS, SHARPIN, HMGB1, EIF2AK2, IFNAR1, IL1B, TICAM1, FASLG, FAF1, CHMP4B, STAT4, CHMP7, SMPD1, CHMP5, PPID, IFNGR1, BID, BIRC3, BCL2, CASP8, RNF31, TYK2, STAT6, IFNG, TNF, NLRP3, TNFRSF1A, CHMP2A, TRAF2, USP21, STAT5A, STAT3, TNFAIP3, PYCARD, BAX, CAPN1, MAPK8, PPIA, STAT2, TNFRSF10B, CAMK2B, CAPN2, IFNAR2, CFLAR, IRF9, VDAC2, CASP1, TNFSF10, IFNB1, MLKL, PARP1, ZBP1, PGAM5, CHMP4A, VPS4A, CHMP1A, TLR4, TRAF5, XIAP, RBCK1, IL1A, IL33, FTL, ALOX15, CHMP6, IFNGR2, TNFRSF10A
Column: 13023_2025_3816_MOESM1_ESM.xlsx-Sheet1-Unnamed_5

Genes (19): LIPT1, GCSH, LIPT2, FDX1, GLS, DLST, PDHA1, DBT, PDHB, SLC31A1, ATP7A, MTF1, CDKN2A, DLAT, NFE2L2, LIAS, ATP7B, NLRP3, DLD
Column: 13023_2025_3816_MOESM1_ESM.xlsx-Sheet1-Unnamed_6

Genes (6): HSPA1A, MIF, ADPRS, RNF146, OGG1, AIFM1
Column: 13023_2025_3816_MOESM1_ESM.xlsx-Sheet1-Unnamed_7

Genes (12): BECN1, RHOA, CYBB, ATG7, UVRAG, CDH1, RUBCN, CTNNA1, CDC42, MYH14, RNF146, ATG5
Column: 13023_2025_3816_MOESM1_ESM.xlsx-Sheet1-Unnamed_8

Genes (7): ELANE, MIA, MPO, SLC8A1, CAMP, PADI4, MMP1
Column: 13023_2025_3816_MOESM1_ESM.xlsx-Sheet1-Unnamed_9

Genes (219): PIP4P1, ATP6V0B, CTSK, GCC2, NAPSA, GGA2, CTSS, ATP13A2, FOXF1, LAMP2, NR4A3, KXD1, LYN, FGR, GM2A, IL13RA2, ATP6V0A1, PTGDR, LAPTM5, CLU, CHGA, DNASE2, CLTC, VPS33B, PLA2G3, SGSH, HSPA8, RAC2, SYK, ABCA2, HEXB, CD84, TSLIG3A, CTSO, CTSA, MAN2B1, CTSW, AP1S2, AP3M1, ARSG, DEF8, PIK3CG, GNS, NPC1, CTSD, PIP4K2B, AP1G1, LAMP1, IDS, ARL8B, AP4E1, BLOC1S1, ABCB9, ATP6V0C, CLTB, GALNS, AP1M2, VAMP7, AP1B1, AP4B1, GNPTG, NAGA, AP1S1, FLCN, SMPD1, ZFYVE16, VAMP8, PSAP, MAP6, SNAPIN, ENTPD4, CLN5, FTH1, RAB3A, AP3M2, ATP6AP1, FERRY3, FER, TMEM106B, HGSNAT, GAB2, CTSV, AP1M1, AP3S2, SORL1, CLTA, NEU1, BTK, SYTL4, GAA, SNX4, AP4S1, TCIRG1, HDAC6, LAPTM4B, AP1S3, AP4M1, PSAPL1, HPS6, LGALS9, NCOA4, SLC17A5, M6PR, AP3D1, PIK3C3, MYH9, CLNK, HMOX1, CD164, SPAG9, SLC11A1, ATP6V0D2, SCARB2, STXBP1, PDPK1, ASAH1, VPS33A, BLOC1S2, PIP4K2A, CD300A, BORCS6, ARF1, SLC11A2, TPP1, SPHK2, NAGLU, CTSH, LAT2, MANBA, CTSG, ACP2, BORCS5, MFSD8, NPC2, CTSE, BLK, RAB34, GATA2, LAPTM4A, SORT1, IDUA, FES, PIK3CD, SNAP23, RUBCNL, IGF2R, AP3S1, IL4R, GALC, CPLX2, ARSA, KIT, PTGDS, GUSB, STXBP2, ARSB, CTSB, LIPA, ATP6V1H, SNX16, LAMP3, DNASE2B, FUCA1, MCOLN1, KIF1B, CLTCL1, RAB7A, CLN3, CTSL, SQSTM1, GGA3, ATP6V0A4, CTSF, GLA, ADGRE2, MT3, LGMN, GLB1, ATP10B, HGS, ACP5, HEXA, PPT1, VPS4A, CTSC, IL13, GNPTAB, CD63, FTL, AP3B1, CTSZ, MILR1, NEDD4, ATP6V0D1, LAMTOR1, S100A13, PLA2G15, TFEB, PLEKHM2, CD68, CBL, PPT2, HYAL1, AP3B2, IL4, NAGPA, GGA1, UNC13D, LRRK2, MRGPRX2, SUMF1, GBA1, CTNS, AGA, LAT, ATP6V0A2, NDEL1, MAP1LC3A, PLEKHM1
Column: 13023_2025_3816_MOESM1_ESM.xlsx-Sheet1-Unnamed_10

Genes (6): RELA, IKBKB, NFKB1, IKBKG, CHUK, CA9
Column: 13023_2025_3816_MOESM1_ESM.xlsx-Sheet1-Unnamed_11

Genes (23): PLA2G7, ELANE, CXCL8, NOX1, NOX3, MYD88, PRKCA, PRKCZ, TLR2, CSF3, MPO, GSDMD, PRTN3, PADI4, TGFB1, CDK6, CXCL1, NOX4, AGER, MMP9, HMGB1, CTSG, PRKCB
Column: 13023_2025_3816_MOESM1_ESM.xlsx-Sheet1-Unnamed_13

Genes (34): CALR, HSP90AA1, IFNA1, FOXP3, IL1R1, EIF2AK3, IFNGR1, NT5E, TNF, TLR4, MYD88, CASP8, BAX, PRF1, IFNB1, CXCR3, P2RX7, LY96, NLRP3, IL17A, CD8B, CD8A, IL17RA, IL10, IL6, IL1B, ATG5, CD4, PDIA3, HMGB1, ENTPD1, IFNG, PIK3CA, CASP1
Column: 13023_2025_3816_MOESM1_ESM.xlsx-Sheet1-Unnamed_14

Genes (321): PAK1, TLE1, BAG1, MET, CASP3, CCN2, LTF, INHBB, BCL2L11, IFI27, MTA1, LAMC2, PTRH2, CD44, RAD9A, AR, ANGPTL4, FASLG, RBL2, CEBPB, EDA2R, NAT1, MNX1, LATS1, LAMB3, BCAR1, PPP1R13B, PTEN, HSP90B1, PLG, CPEB2, EDIL3, TNFRSF10B, NOTCH1, FGF2, PBK, BID, EGFR, ZBTB7A, ARHGEF7, GRHL2, ITPRIP, CEACAM1, CALR, SEMA7A, IL6, CDH1, TNFSF10, LMO3, SKP2, SLC2A1, ZEB2, BRMS1, PRKCQ, LGALS3, PPP2R5A, CBL, MSLN, CD24, MUC1, SFN, TGFB1, RHOB, BCL2, SPINK1, PDCD4, CD63, NOTCH3, OLFM3, PPARG, PIK3R3, VPS37A, RB1, MAPK8, TNFRSF12A, CXCR4, CLDN1, CDKN1B, SMAD4, KDM3A, CXCL12, ETV4, CYCS, HRAS, AKT2, MMP2, DAP3, LPAR1, GDF2, KLF12, ITGA4, MYBBP1A, BMP6, ABHD2, BIRC5, PARP1, PIK3R1, BRAF, TLN1, SESN3, AKT1, PIK3CB, BDNF, HMCN1, MMP9, PAK3, PDGFB, MMP13, FASN, KL, RIPK1, ILK, PAK2, CEACAM5, ITGB1, UBE2C, TPM1, EZH2, COL4A2, CTNND1, BAK1, E2F1, PTPN11, KRAS, MYC, TIMP1, TRAF2, GLI2, TLE5, CDK11A, PRKCA, NTRK2, ANXA5, MAVS, MEGF11, TWIST1, ITGA6, LTB4R2, PTK6, SIRPA, CFLAR, EGF, FAS, TCF7L2, PPP2R2D, DAPK2, RELA, CASP8, SERPINA1, CSPG4, NRAS, PLAUR, BCL2L1, CDKN1A, DAPK1, EPHA2, SATB1, DOCK1, HRC, MGAT5, THBS1, IQGAP1, CCR7, SPIB, ROCK1, ITGB3, CCDC178, SNAI2, STK11, CCND1, CDK11B, PLK1, NOX4, ITGB4, CHEK2, CCAR2, PPP2CA, BAD, ABL1, RANBP9, ABHD4, PRP4K, PLAT, PHLDA2, FADD, HMGA1, ADCY10, PTHLH, MDM2, MYO5A, TP53, PTK2, SESN2, IL1RAP, ZEB1, SIK1, HIF1A, EEF1A1, CASP9, CEACAM6, BMF, CD151, EIF2AK3, LAMA3, CDKN2A, APOBEC3G, PIK3CA, PRKCI, PDK4, FN1, CEMIP, PIN1, MTOR, ITGA2, GLUD1, SIRT1, KDR, PTK2B, MAPK3, RPS6KB1, CSNK2A1, HMOX1, LGALS1, MAPK1, BNIP3L, NFE2L2, VEGFA, HTRA1, PAK4, TRIM31, CASP10, BCL2L15, RAC1, SIK2, CDCP1, CTTN, ZNF32, CASP6, ITGA3, SHC1, SP1, IGF1, MTDH, NQO1, MMP11, CAV1, XIAP, STAT3, SIRT3, RAF1, S100A4, PRKACA, PIK3R2, EPHB6, TNFRSF1A, PPP2R2A, CDH2, YWHAZ, ANGPTL2, ATF4, NTRK1, VTN, TSG101, PYCARD, PDGFRB, CCN6, BIRC3, AFP, ERBB2, ITGAV, NTF3, CCN1, ITGA8, CEACAM3, YAP1, TUBB3, PLAU, GLO1, ELANE, PRDX4, CDH3, CRYAB, CXCL8, MCL1, RHOG, LRP1, ZNF304, ANKRD13C, HAVCR2, BNIP3, PTPN1, ELK1, CLU, CTNNB1, SRC, BAX, IGF1R, MAPK11, EEF2K, BRCA2, IL17A, BST2, ITGA5, SDCBP, SESN1, SOD2, HK2, PIK3CG, CPT1A, TLR3, BSG, MAP2K1, HGF, MYH9, RHOA, PTGS2, CD36, CDKN3, AKT3, COL13A1, PPP2R1A
Column: 13023_2025_3816_MOESM1_ESM.xlsx-Sheet1-Unnamed_15

Genes (65): CAMK2B, UQCRC1, EIF2S1, PI4KB, MARK4, MKNK2, TNK2, GPR153, RYR2, HACD2, SSTR3, CASP7, PLPP2, PPP3CA, PHB1, TNFRSF19, XBP1, CFD, HSPA5, PEBP1, NT5C, SSTR5, IGF1R, NFKB1, HSPB8, ADGRG1, G6PC2, CASP9, CTDSP2, LPAR1, AKT1, PRAG1, CASP3, RGR, ATF6, INSRR, CASP4, PRKACG, MAPK8, CDKN3, MAPK1, DDIT3, GPR15, ERN1, UBE2U, DSTYK, ATP23, MAPK14, RNF181, TAAR5, LCK, MAP2K2, TP53, CCR4, TAAR9, MYLK, CSF1, PDCD5, USP10, ITPR3, CDK4, MCU, PRKAG3, RYR1, PDCD6IP
Column: 13023_2025_3816_MOESM1_ESM.xlsx-Sheet1-Unnamed_16

Genes (7): MTOR, PFKFB3, RAC1, GIT1, ARF6, CSNK2A1, MET
Column: 13023_2025_3816_MOESM1_ESM.xlsx-Sheet1-Unnamed_17

Genes (23): EZR, PCK2, TNFSF10, GZMB, AR, MRTFA, MAP1LC3A, KIF2C, DIAPH1, TP53, AURKA, CTTN, PTK2, RHOA, ROCK1, CXCL8, CTNNA1, MTUS2, PIKFYVE, MCOLN1, MTOR, FOXO1, LPAR2
Column: 13023_2025_3816_MOESM1_ESM.xlsx-Sheet1-Unnamed_18

Paper: PMC12131816
